Paper: PMC8166091
Source: Rummagene, which extracts columns of genes from supplementary tables. Genes are given as human symbols even where the study used another organism, and not in the table's order.

Column: 12967_2021_2902_MOESM1_ESM.xlsx-Table_S1-Unnamed_2
Caption: classified by a biological process based on Gene Ontology analysis as shown in Fig. **1**  Additional file 1: Table S1. The lists of down-regulated genes between CSCs and parental cells in H292 and A549 cell lines. The data were filtered with P ≤ 0.05. Table S2. The lists of down-regulated genes between PNA-A15 and their scramble in H292 and A549 cell lines. The data were filtered with P ≤ 0.05. Table S3. The lists of up-regulated genes between PNA-A15 and their scramble in H292 and A549 cell lines. The data were filtered with P ≤ 0.05
Genes (209): LRATD2, SLC25A6, CABIN1, SMAD5, KCP, MLANA, ENOPH1, CBL, SLC5A11, MGST2, USP11, ETFDH, PNPLA2, SRP9, LRIG1, COPS7A, ARHGAP31, KIRREL2, ZFYVE28, CRYGS, NOL4L, EMC8, ANKRD53, DST, ZNF586, GPALPP1, NRG2, UNC13C, TUBGCP6, RSBN1L, ZZEF1, GSPT2, CAT, REV1, ATF7IP, RBBP4, BRWD1, STYXL1, FBXO42, CYP2R1, ME2, GPR179, ZNF496, VAMP4, ASAP3, SPIDR, TMEM176B, MR1, RAB39A, RTN4IP1, TNXB, SLC66A1, TEX13B, NPPA, PVRIG, MROH1, PGD, DEXI, PLOD1, RAD21L1, KLB, SMAD9, GINS2, GLRA2, RAB9B, UNC5B, CDC20, FHL2, KYAT1, EFHC1, JPT1, DCAF12, CYP4F2, CRYBG2, TSHR, ALKBH6, PEPD, GRM7, CYB561, CKMT1A, PPP1R21, COLEC10, ANKRD52, RPL3, BTN3A2, KBTBD6, RASD1, CNST, CHAC2, RPL37A, NKD1, LINS1, SHISA7, ATAD3C, FHAD1, NUMA1, POLA2, EIF2D, SREK1IP1, POLD2, ZNF468, AP4B1, DYNC2I1, GTF2H2C_2, SH2D5, TSPYL1, IGFBP2, SLC47A1, ARID5A, BCOR, SUGP2, WASF1, WNK2, VTI1A, XAB2, TTC9B, OR10Z1, PPP1R26, SYNJ2BP-COX16, NSUN6, SLC4A2, RLIM, SLC33A1, RNF186, PILRA, NGRN, NGEF, PNCK, IFI30, ILDR2, GPR155, DLG5, CLRN1, ZC3HAV1, GTPBP1, ATP2A1, RXRG, GCOM1, VWA8, HAO1, ESYT3, XKR6, PLPPR4, RPRD1B, IQCJ-SCHIP1, MAPKAPK3, PPIL4, PSMF1, TSLIG3B, SCGB3A1, RPL21, TDRD7, GLTPD2, CPEB1, GPR157, ERO1A, PSME4, AURKA, BAX, ZFP36L2, EMC6, OR5AK2, AKAP8, TNFSF9, SELENOV, FPGT-TNNI3K, CHAD, TGFB1, CELA3B, BAZ2A, A2M, FLOT2, SLC2A9, DRC2, MTFP1, ZNF555, MEF2C, CLPTM1L, GSTCD, ARID1A, RFC5, RAC1, RPL7, CEP83, EXOSC6, DEFB136, SPTLC1, HTR2A, YJU2B, LYRM4, MAPK8IP2, YWHAH, BRCA1, ZBTB21, RBPMS, TRIM66, CCL23, EPHB1, SLC67A2, NECAP1, XPO7, VCPIP1, AARD, PCLAF, DUX4, BAHD1, CORO1B, MAPK12, KRTAP10-10

Column: 12967_2021_2902_MOESM1_ESM.xlsx-Table_S1-Unnamed_6
Genes (719): RAF1, DNAJC22, ZC3HAV1, FERMT1, FOCAD, SLC25A1, GJB1, CBX2, TNFRSF4, COQ4, RECQL4, CASKIN1, TSC2, IQCJ-SCHIP1, HM13, HES1, CCND1, RAB11FIP3, GINS2, SP1, NFS1, KANK3, PRR12, BCO2, SYT3, MRPL12, NKRF, DMAC2, CDH23, PCBP2, USP35, HMOX1, USP7, MSH3, FHL2, WDR91, PPP1R14A, PVR, PBX1, MAPKAPK3, INPP5E, PSMF1, PLXNA2, F11R, LMNB1, SIRT7, DNAAF11, TPM4, MGAT1, NR4A3, PPP1R13L, CPPED1, ZFP41, PTPN18, ANKRD52, FLVCR1, HIP1, RNPEP, CORO1B, SLC29A1, ZNF641, PIP, CRABP2, FGL1, ARHGEF39, MYH10, MAPK8IP2, SP2, TNF, AIFM1, DLX4, MPI, CAD, GDAP1, IL17RA, RBM47, SIRT6, SAMD1, PNMA8A, HIRIP3, XPC, CABIN1, PI4KA, SDF2, ZFPM1, SPIDR, GABRB3, ALDH3A1, PKDCC, ARHGAP11A, RAC1, HSPA1A, USP11, TMEM115, FAM117B, PEPD, GOLPH3L, SNRNP25, TMEM54, HOXB6, SLC75A1, CCT7, VAT1, LAMC2, KLHDC4, STRIP2, TMEM43, RDH10, TNFAIP1, CHTF18, GOLPH3, COPS7A, METTL25B, GSTP1, LARS2, OVOL2, TGFB1, CCDC85A, SCAF4, RASD1, R3HDM2, BEND4, HSPB1, MAT2A, HUWE1, PABPC3, TFG, MGAT5, MIF, HMGN2, TMEM63C, UBTF, PAFAH1B2, PCF11, AFMID, MROH1, ETHE1, ACTN1, DUSP1, NLN, RNF157, B3GNT3, SLMAP, PARP14, ZFP36L1, TPD52L1, TLCD2, BIRC3, NPEPL1, POLR2F, LPP, ELAPOR1, DNAJC5, FXYD2, LONP2, FAN1, VSTM2A, HDAC1, MYLK2, YWHAB, RNF122, TLR5, PCLAF, PLAU, CABLES2, CLEC4E, NFAT5, LAMA5, MAP3K5, FBXO41, MIEN1, ZKSCAN2, TMC6, ADM, NGEF, MT1X, ANKZF1, CBFA2T3, SLPI, ZNF397, LPA, NPW, GPRC5A, KATNB1, CDK11A, DMRTC1, EHBP1, TBX3, SYTL1, ASB4, LPCAT4, HLA-DMA, EPS8L2, ABCG1, KLF6, TRAPPC1, TRIM14, SHARPIN, NOTCH2, MAPK3, POLD1, ERBB2, PPP1R10, RAD50, XPO6, CDT1, HSD11B2, DCAF11, STEAP1, SAT1, SNX29, VSIG8, NFRKB, MGLL, FKRP, IRX5, CHMP1A, PHOSPHO1, GC, XPO7, BFAR, CNTNAP3, SLC4A3, CHSY1, MTMR10, GPR20, RHOT1, POLR2L, GAS2L3, MAL2, CIDEC, METTL13, CLDN2, TUBGCP6, ERICH1, TOX3, GPR37L1, STK35, RARB, TMEM45B, BCR, GDPGP1, KLHL36, ENPP5, ABCC10, TRMT10A, NOC4L, IGIP, URI1, SLC5A11, PI3, HBB, SPR, FES, ODF2, KNG1, CENPE, SLC4A4, RAB11FIP1, TCF7, INTS9, PNPLA2, OCIAD2, CPOX, MTCL3, SH3PXD2A, ZNF630, TBC1D1, PRR14, SZRD1, CYP3A7, CIAO3, CCNA2, CBX8, PRSS27, MYZAP, FBXL18, ZFP36L2, STARD5, POLD4, PPP1R21, ASB1, GREB1, TRPS1, MAP3K20, MRPL38, NUDT7, CCDC43, SFI1, MYO9A, TMEM225B, SETD1A, RNF213, ASIC4, ASGR1, MADD, PSME3, CRYBG2, HOOK2, FZR1, ACSS1, KRTAP1-4, PIK3CD, EMX1, VCPIP1, BLMH, SSH2, GFER, MOSPD3, MMP24OS, APOBEC3F, GTPBP1, SLC43A1, DCAF6, LASP1NB, MYH9, NOP9, RTN4IP1, CTSF, LRIG1, AKR7A2, ACP6, S100A8, TMC8, TRIOBP, CYB5A, ETFBKMT, ORAI3, PVRIG, MLLT3, GID8, SPOCK2, TOP2B, TRMT10C, SERTAD1, NCAPD2, TMEM97, CTSB, RFPL1, CPEB1, CACTIN, JADE2, TOMM22, FCGBP, DHX38, STIMATE, PIGU, ZNF518A, S100P, IFITM10, ANTXR2, PLA2G4A, UCN2, MBD2, INPP4B, MUC13, CPE, ADCY1, SEC16B, WASHC5, GGCX, FBXO2, MAP3K2, LONRF3, CACNA1B, CDK2, CDK6, SQSTM1, ZZEF1, ACCS, CCT6B, GOPC, STARD3, MCPH1, ATP8B1, SDHA, POLR1A, PRKAR1B, RALB, LMO2, TLR3, PIGM, KCTD21, PJVK, PPME1, SGK3, ARSD, REPIN1, VDR, ZNF787, GLG1, NUFIP1, GPR160, IGFBP3, TACO1, KMT2E, FCSK, LOXL2, IFI30, PPP2R2A, WDR77, DHRS9, MGST2, IGFBP5, AP5B1, KRT81, SSBP3, FZD6, GGA2, AAMP, CDK12, FAM86B1, PLOD1, KRTAP1-3, CNNM4, KRTAP4-1, POLR1G, LENG9, FMNL1, EXOSC4, VAPA, IQSEC2, CYP4F2, IFNE, UBA1, HDAC8, POLR2E, LCLAT1, DPYSL3, AXIN1, ZC2HC1C, SLC52A2, NICN1, LAMA3, FLOT2, PIP4K2B, BIRC5, IGLL1, SYT7, CYP3A5, IFI35, SLC9D1, RHCG, PILRA, LMCD1, TRIM25, OAS2, AHNAK, PDCD2L, BAX, ZNF532, PDE4D, SIRPB2, BAHCC1, IGF2BP1, PCDHA4, GEMIN5, SERPINB3, VPS37B, PPM1B, TRAF4, DOCK8, MRPL4, NFIC, GOSR1, BAG6, MGST3, DUS2, RNH1, RIC3, MAP3K14, HSPG2, EEIG1, AVEN, POLA2, CATSPER1, TLNRD1, RPS6KA6, TRIP13, CAPRIN1, FKBP1A, VASP, SCGB3A1, F8A1, MYBBP1A, POLR2C, PACS1, PRKDC, ZNF185, HGSNAT, SACK1H, PTGES3L-AARSD1, TAOK1, RIDA, SKI, CCDC78, RBMX, TSPAN6, STK11, CEBPB, ARHGEF18, ENO2, LRFN1, CCL2, GNL3L, MTMR9, CSAG1, MSH5, HID1, BRCA1, LRCH1, ZSCAN20, AGMAT, ZNF385A, ADAMTS13, FXYD3, RTN3, SDCBP2, LRR1, ESCO2, GRN, PCED1A, DBF4B, DZIP3, TMPRSS7, SDC4, TECTA, PRR11, KLF5, RAB37, CYB561, SLC33A2, DEXI, SEMA4F, STN1, EHD1, DUSP28, ZBTB48, AMIGO1, E2F1, ATXN8, PRKCE, HEMK1, NKD1, FAHD1, CLMN, RBMS1, DCAF12, TEAD4, UBE2E3, CCDC57, DHFR, NMI, DZIP1, CMTM8, FANCF, G6PC3, KCNC4, SMIM31, UFSP1, GUCA1B, POLR2G, NR2E3, ENDOV, SULT1C2, CAT, CMTM7, PAQR4, KCP, POLM, EFNA1, RFPL2, NOD2, MLYCD, PHACTR2, SIRT5, DHCR24, TPD52L2, KRTAP10-10, RAET1E, TNFSF13, SRSF2, CAPN5, DYNLL2, FAM3A, CHST12, NINL, SLX4IP, SFRP1, ENGASE, TCOF1, ARHGEF17, GALM, MROH6, PDE5A, CORO2A, CXCR4, NMNAT1, EDN2, SGCA, DTX2, CD302, UBE2C, HOOK3, PHF21B, TMUB2, SACS, CIT, TMEM176B, TOP1MT, CTSK, CLN6, SLC8A2, CDC25B, RPP25L, GALNT6, LMTK1, LPCAT2, KEAP1, COG7, PHTF1, OR8B8, RARA, RHPN1, CTNNB1, ONECUT1, CCNB1, PTPRJ, SLC5A6, CCN1, NDRG2, BANF1, TERT, ZNF574, SLC66A1, CRH, RABL2A, AKAP12, ANO5, HRAS, GGTLC1, ELOVL2, HNRNPD, AHSA1, TMCO4, ZNF688, SPTSSA, SELENOP, CLDN10, RPRD1B, ADCY7, FBXL20, TIGD5, SAYSD1, NHERF1, SEC16A, CRABP1, SLC25A42, LYNX1, LACTB2, LMAN1L, RAB4B, JPT1, ACO2, ABTB2, ITLN1, BLM, F2, CHERP, GLYCTK, IFNL2, PKP4, CDC20, AP5S1, AGO2, CAMK1D, AREG, NEURL4, CCDC22, FOXK1, INF2, PPIL6, MLXIP, TMEM145, RABEP2, TKT, AMIGO2, RBFA, GTF3C2, SF3B3, TIPARP, NTRK3, NELFB, SIRT3, BRWD1, ADRA1B, STRN, TP53I3, DENND11, PGS1, ZNF728, DND1, SH2D4A, TMEM185B, DOLK, DGAT1, RHNO1, ZNF671, ZXDB, CHAF1B, NUDT14, UBALD2, SUCLA2, PGD, ZNF696, CHD4, POLD2, UNC93B1, LOX

Column: 12967_2021_2902_MOESM1_ESM.xlsx-Table_S2-Unnamed_2
Genes (92): PEPD, AKAP8, REV1, PLOD1, KRTAP10-10, MTFP1, NKD1, ENOPH1, FBXO42, SLC25A6, SLC2A9, BTN3A2, CPED1, UNC5CL, BCOR, BRCA1, MAPK12, GPR146, SLC47A1, CABIN1, A2M, GTPBP1, TEX13B, RPL37A, POLA2, DDB2, XBP1, DCAF12, SPIDR, ZNF688, NGEF, SCGB3A1, TPSAB1, BIRC3, LRIG1, IFI30, HEATR5A, DPF3, SPATA22, MNMIP1, POLD2, SYNGAP1, TSPYL1, PLPPR4, ANKRD52, ZBTB21, CHAC2, BLM, PIWIL2, GCOM1, COLEC10, VCPIP1, KIRREL2, SLC38A4, ANTXR2, TTC9B, GADD45G, ME2, STYXL1, CYB561, PLOD3, ASAP3, IGLL1, BAX, TDRD7, EIF6, SMAD9, RLIM, ETV1, CCAR1, RAC1, LINS1, ELOVL2, SMAD5, GPR155, RASD1, NSUN6, ARID1A, WDR74, PPP1R26, DST, SSX2, SKA3, SREK1IP1, ALKBH6, TNXB, KCP, DCD, GINS2, ARHGAP31, TP53INP1, BAZ2A

Column: 12967_2021_2902_MOESM1_ESM.xlsx-Table_S2-Unnamed_6
Genes (105): SUMO3, CABIN1, FPGT-TNNI3K, CACNA1F, ANTXR2, SYNJ2BP-COX16, ZC2HC1C, RFC5, ASAP3, GINS2, SLC66A1, DYNC2I1, SDC4, ARID1A, ZNF688, CLPTM1L, PLOD3, ALKBH6, SPIDR, ELOVL2, IGFBP2, CPED1, ZC3HAV1, FHL2, AP4B1, SKA3, USP17L7, GTPBP1, AURKA, ENOPH1, SLC15A1, TRIM66, FHAD1, ANKRD52, PGD, NKD1, KRTAP10-10, SMAD9, RLIM, FBXO42, ETV1, PCLAF, BRCA1, LINS1, NRG2, ATP2A3, POLA2, TEX13B, ZC3H12C, EIF6, IFI30, PPP2R5A, PLOD1, CORO1B, STYXL1, CDC20, WDR74, HDAC8, ARID5A, PSMF1, ATG7, USP11, EIF2D, DST, MEF2C, POLD2, ZNF233, DDB2, PNCK, ATAD3C, VNN2, ARHGAP31, PLPPR4, NECAP1, CSAG1, SQSTM1, MAPKAPK3, IGLL1, WNK2, ZNF468, BCOR, ME2, PPP1R26, RAC1, GPR146, TSPYL1, CYP2R1, DZIP3, BTC, RASD1, MGST2, NUMA1, BAX, TPSAB1, PTPN14, RPRD1B, NGEF, GADD45G, YJU2B, MAPK12, SSX2, LRIG1, ERO1A, MTFP1, BTN3A2
